Gene lists read by software from the paper's tables and supplementary files (Rummagene). Names were converted to human gene symbols, whatever the organism studied; row order is not kept.

Genes (5): BAP1, PBRM1, SETD2, TP53, VHL
Column: ijms-25-07444.nxml-Table_3-Gene

Paper: PMC11242552
